Paper: PMC11597616
Gene lists read by software from the paper's tables and supplementary files (Rummagene). Names were converted to human gene symbols, whatever the organism studied; row order is not kept.

Column: pharmaceuticals-17-01433.nxml-Table_3-Protein
Genes (10): TP53, ESR1, AKT1, CASP3, IL6, INS, PTGS2, IL1B, BCL2, TNF
